Paper: PMC10531880
Source: Rummagene, which extracts columns of genes from supplementary tables. Genes are given as human symbols even where the study used another organism, and not in the table's order.

Column: jcdd-10-00398.nxml--Gene_Name
Caption: **Table 2**  Genes Associated with Bicuspid Aortic ValveROBO4GATANOTCH1FBN1SMAD6TGFBR2KCNJ2NKX2-5NRF2FMCTP2AXIN1/2NFATC1TBX5KFL13CELSR1
Genes (11): FBN1 SMAD6 ROBO4 CELSR1 TGFBR2 NKX2-5 MCTP2 NOTCH1 NFATC1 KCNJ2 TBX5
